Paper: PMC11578374
Gene lists read by software from the paper's tables and supplementary files (Rummagene). Names were converted to human gene symbols, whatever the organism studied; row order is not kept.

Column: ADVS-11-2403219-s001.pdf-1-Table_S4_List_of_PUE-related_target_genes
Genes (42): GSR, CCN2, ACTA2, NOS2, EIF4EBP1, AKT1, RPS6KB1, FYN, BAX, GCLC, BIRC5, ICAM1, MTOR, PGR, MAPK8, CASP8, CASP3, RELA, ESR2, FASLG, TNF, HMOX1, PPARA, COL1A1, MAPK1, GDNF, RARA, PARP1, NFE2L2, MT-CO1, TGFB1, CAT, CYP2E1, GPER1, ALB, NOS3, GSK3B, IGF1, IL6, BCL2, PTGS2, NFKB1

Column: ADVS-11-2403219-s001.pdf-1-Unnamed_0
Genes (37): ALDH2, PRKCH, EGLN1, TOP1, PLAU, MMP2, F7, PIK3CA, CA2, F9, BACE1, VCP, KISS1R, SLC5A2, PRKCB, MCL1, PRKACA, NQO1, NQO2, MMP9, F2, ADRA2C, PRKCD, PRKCA, PRKCG, F10, TP53, BAD, AKT1, PTGS2, PTGES, IKBKB, SQLE, BCL2, PRKCE, PRKCZ, CA6

Column: ADVS-11-2403219-s001.pdf-1-Unnamed_1
Genes (42): PDGFA, AKR1B1, AKT1, AGTR1, BCL2, JUN, GSK3B, FAS, CAMSAP2, AR, STAT3, SELPLG, TIMP2, BAD, BAX, FOS, PRKCA, PTGS2, SOD1, IFNB1, HIF1A, VCAM1, PPARG, MAPK9, CASP8, GSTP1, NFKBIA, ESR1, CASP3, MMP2, BIRC5, CHEK2, RELA, CASP9, VEGFA, PLAT, NOS3, MMP9, TNFAIP6, CYP19A1, CA2, NOS2

Column: ADVS-11-2403219-s001.pdf-2-MAPK3
Genes (43): EGF, DSG3, ESR1, HK1, GPT, NQO1, IL1A, SLC25A5, HSPB1, CYP7A1, PML, PRKCD, HAS1, PPARG, ACHE, CYGB, CREB1, GPI, ALDH1A2, SLC25A4, IFNG, MT-CO2, CPT1A, ACACA, IL1B, ACADM, FGF1, FOS, INSR, MT-CO3, HMGCR, ACOX1, AQP3, FBN2, COL3A1, AQP1, FASN, CDH1, FBN1, ACACB, BMP4, ACLY, AR

Column: ADVS-11-2403219-s001.pdf-2-IL2
Genes (41): SELL, HTR2C, ESR2, ABCB1, ESRRB, PTGS1, SELP, PTPRS, CA4, MGAM, OPRM1, HSD17B1, HSD17B2, PPARG, CBR1, MIF, MAOA, PFKFB3, ADORA2A, ALOX12, ALOX5, TNF, PDE4D, CALM1, DUSP3, PON1, HTR2A, PTPN1, EGFR, ADORA1, ALOX15, HIF1A, MAOB, OPRK1, ABCG2, ESR1, TBXAS1, LTB4R, TYR, ESRRA, SLC6A2

Column: ADVS-11-2403219-s001.pdf-2-ACE2
Genes (10): F2R, GPT, LEPR, PGP, ITGB5, JAK3, PLIN2, CDKN2AIP, IFNA1, CDKN1B

Column: ADVS-11-2403219-s001.pdf-3-KL
Genes (37): PFKP, UGT1A10, UGT1A1, UGT1A9, TBX1, PGAM1, TERT, TPT1, XIAP, SOD3, NOS1, SLC2A1, UGT1A7, NFKBIA, SREBF1, LIF, MMP2, TIMP1, TLR4, TXN, PPARGC1A, UGT1A6, PTGER1, LDHA, UCP2, MAPK9, PLOD3, SRD5A2, VEGFA, MYC, LDLR, TYRP1, UGT1A8, MC1R, SQSTM1, SIRT1, UGT1A3

Column: ADVS-11-2403219-s001.pdf-3-ACHE
Genes (7): AKR1B1, CA12, SLC29A1, XDH, NOX4, CA7, CYP19A1
